Paper: PMC8881497
Gene lists read by software from the paper's tables and supplementary files (Rummagene). Names were converted to human gene symbols, whatever the organism studied; row order is not kept.

Column: 41598_2022_7334_MOESM6_ESM.xlsx-Sheet1-Symbol
Caption: Supplementary Information 6
Genes (1375): A2M, ABCC4, ACKR1, ACKR2, ACKR3, ACKR4, ACO1, ACTA1, ACTG1, ACVR1B, ACVR1C, ACVR2A, ACVR2B, ACVRL1, ADA2, ADAR, ADCYAP1R1, ADIPOQ, ADIPOR1, ADIPOR2, ADM, ADM2, ADRB1, ADRB2, ADRM1, AEN, AGER, AGRP, AGT, AGTR1, AGTR2, AHNAK, AIMP1, AKT1, AKT2, AKT3, ALB, AMBN, AMELX, AMH, AMHR2, ANGPT1, ANGPT4, ANGPTL1, ANGPTL2, ANGPTL3, ANGPTL4, ANGPTL5, ANGPTL6, ANGPTL7, ANOS1, ANXA6, AP3B1, APLN, APLNR, APOBEC3A, APOBEC3C, APOBEC3F, APOBEC3G, APOBEC3H, APOD, APOH, APOM, AQP9, AR, ARAF, AREG, ARG2, ARRB1, ARTN, AVP, AVPR1A, AVPR1B, AVPR2, AZGP1, AZU1, B2M, BACH2, BCL10, BCL3, BDNF, BECN1, BID, BIRC5, BLNK, BMP1, BMP10, BMP15, BMP2, BMP3, BMP4, BMP5, BMP6, BMP7, BMP8A, BMP8B, BMPR1A, BMPR1B, BMPR2, BPHL, BPI, BPIFA1, BPIFA2, BPIFA3, BPIFB1, BPIFB2, BPIFB3, BPIFB4, BPIFB6, BPIFC, BRAF, BRD8, BST2, BTC, BTK, C3, C3AR1, C5, C5AR1, C5AR2, C8G, CACYBP, CALCA, CALCB, CALCR, CALCRL, CALR, CAMP, CANX, CARD11, CASP3, CAT, CBL, CBLB, CBLC, CCK, CCL1, CCL11, CCL13, CCL14, CCL15, CCL16, CCL17, CCL18, CCL19, CCL2, CCL20, CCL21, CCL22, CCL23, CCL24, CCL25, CCL26, CCL27, CCL28, CCL3, CCL3L1, CCL3L3, CCL4, CCL4L1, CCL4L2, CCL5, CCL7, CCL8, CCN1, CCN2, CCN3, CCR1, CCR10, CCR3, CCR4, CCR5, CCR6, CCR7, CCR8, CCR9, CCRL2, CD14, CD19, CD1A, CD1B, CD1C, CD1D, CD1E, CD209, CD22, CD244, CD247, CD28, CD320, CD3D, CD3E, CD3G, CD4, CD40, CD40LG, CD48, CD70, CD72, CD74, CD79A, CD79B, CD81, CD86, CD8A, CD8B, CDC42, CDH1, CDK4, CDNF, CELA1, CER1, CETP, CGA, CGB1, CGB2, CGB3, CGB5, CGB7, CGB8, CHGA, CHGB, CHIT1, CHP1, CHP2, CHUK, CIITA, CKLF, CLCF1, CLDN4, CLEC11A, CLEC4M, CMA1, CMKLR1, CMTM1, CMTM2, CMTM3, CMTM4, CMTM5, CMTM6, CMTM7, CMTM8, CNTF, CNTFR, COLEC10, COLEC12, CORT, CR2, CRABP1, CRABP2, CREB1, CRH, CRHR1, CRHR2, CRIM1, CRIPTO, CRIPTO3, CRLF1, CRLF2, CRLF3, CRP, CSF1, CSF1R, CSF2, CSF2RA, CSF2RB, CSF3, CSF3R, CSH1, CSH2, CSHL1, CSK, CSPG5, CSRP1, CST4, CTF1, CTLA4, CTSB, CTSE, CTSG, CTSL, CTSS, CX3CL1, CX3CR1, CXCL1, CXCL10, CXCL11, CXCL12, CXCL13, CXCL14, CXCL16, CXCL17, CXCL2, CXCL3, CXCL5, CXCL6, CXCL8, CXCL9, CXCR1, CXCR2, CXCR3, CXCR4, CXCR5, CXCR6, CYBB, CYLD, CYSLTR1, CYSLTR2, DAXX, DCD, DCK, DDX17, DEFA1, DEFA1B, DEFA3, DEFA4, DEFA5, DEFA6, DEFB1, DEFB103A, DEFB103B, DEFB104A, DEFB104B, DEFB105A, DEFB105B, DEFB106A, DEFB106B, DEFB107A, DEFB107B, DEFB108B, DEFB110, DEFB112, DEFB113, DEFB114, DEFB115, DEFB116, DEFB118, DEFB119, DEFB121, DEFB123, DEFB124, DEFB125, DEFB126, DEFB127, DEFB128, DEFB129, DEFB130A, DEFB130B, DEFB131A, DEFB131B, DEFB132, DEFB134, DEFB135, DEFB136, DEFB4A, DEFB4B, DES, DHX58, DKK1, DLL4, DMBT1, DUOX1, DUOX2, EBI3, ECD, ECPAS, EDN1, EDN2, EDN3, EDNRA, EDNRB, EED, EGF, EGFR, EIF2AK2, ELANE, ELAVL1, ELN, ENDOU, ENG, EPGN, EPO, EPOR, EPPIN, ERAP1, ERAP2, EREG, ESM1, ESR1, ESR2, ESRRA, ESRRB, ESRRG, F2R, F2RL1, FABP12, FABP2, FABP3, FABP4, FABP5, FABP6, FABP7, FABP9, FAM3B, FAM3C, FAM3D, FAS, FASLG, FCER1G, FCGR2B, FCGR3A, FCGR3B, FCGRT, FCN2, FGA, FGF1, FGF10, FGF11, FGF12, FGF13, FGF14, FGF16, FGF17, FGF18, FGF19, FGF2, FGF20, FGF21, FGF22, FGF23, FGF3, FGF4, FGF5, FGF6, FGF7, FGF8, FGF9, FGFR1, FGFR2, FGFR3, FGFR4, FGFRL1, FGR, FIGNL2, FLT1, FLT3, FLT3LG, FLT4, FOS, FPR1, FPR2, FSHB, FSHR, FURIN, FYN, GAL, GALP, GALR2, GALR3, GAST, GBP2, GCG, GCGR, GDF1, GDF10, GDF11, GDF15, GDF2, GDF3, GDF5, GDF6, GDF7, GDF9, GDNF, GFAP, GH1, GH2, GHR, GHRH, GHRHR, GHRL, GHSR, GIP, GIPR, GKN1, GLP1R, GLP2R, GMFB, GMFG, GNAI1, GNLY, GNRH1, GNRH2, GNRHR, GPER1, GPHA2, GPHB5, GPI, GPR17, GPR32, GPR33, GRAP2, GRB2, GREM1, GREM2, GRK2, GRN, GRP, GSK3B, GUCA2A, GZMB, HAMP, HBEGF, HCK, HCST, HDAC1, HDGF, HDGFL3, HFE, HGF, HJV, HLA-A, HLA-B, HLA-C, HLA-DMA, HLA-DMB, HLA-DOA, HLA-DOB, HLA-DPA1, HLA-DPB1, HLA-DQA1, HLA-DQA2, HLA-DQB1, HLA-DRA, HLA-DRB1, HLA-DRB3, HLA-DRB4, HLA-DRB5, HLA-E, HLA-F, HLA-G, HMGB1, HMOX1, HNF4A, HNF4G, HRAS, HRG, HSP90AA1, HSP90AB1, HSPA1A, HSPA1B, HSPA1L, HSPA2, HSPA4, HSPA5, HSPA6, HSPA8, HTN1, HTN3, HTR1A, HTR3A, HTR3B, HTR3C, HTR3D, HTR3E, IAPP, ICAM1, ICAM2, ICOS, IDO1, IFI30, IFIH1, IFITM1, IFNA1, IFNA10, IFNA13, IFNA14, IFNA16, IFNA17, IFNA2, IFNA21, IFNA4, IFNA5, IFNA6, IFNA7, IFNA8, IFNAR1, IFNAR2, IFNB1, IFNE, IFNG, IFNGR1, IFNGR2, IFNK, IFNL1, IFNL2, IFNL3, IFNLR1, IFNW1, IGF1, IGF1R, IGF2, IGF2R, IGH, IGK, IGL, IKBKB, IKBKE, IKBKG, IL10, IL10RA, IL10RB, IL11, IL11RA, IL12A, IL12B, IL12RB1, IL12RB2, IL13, IL13RA1, IL13RA2, IL15, IL15RA, IL16, IL17A, IL17B, IL17C, IL17D, IL17F, IL17RA, IL17RB, IL17RC, IL17RD, IL17RE, IL18, IL18R1, IL18RAP, IL19, IL1A, IL1B, IL1R1, IL1R2, IL1RAP, IL1RN, IL2, IL20, IL20RA, IL20RB, IL21, IL21R, IL22, IL22RA1, IL22RA2, IL23A, IL23R, IL24, IL25, IL26, IL27, IL27RA, IL2RA, IL2RB, IL2RG, IL3, IL31, IL31RA, IL32, IL33, IL33R, IL34, IL36A, IL36B, IL36G, IL36R, IL36RN, IL37, IL38, IL3RA, IL4, IL4R, IL5, IL5RA, IL6, IL6R, IL6ST, IL7, IL7R, IL9, IL9R, ILK, INHA, INHBA, INHBB, INHBC, INHBE, INPP5D, INS, INS-IGF2, INSL3, INSL4, INSL5, INSL6, INSR, IREB2, IRF1, IRF3, IRF5, IRF7, IRF9, ISG15, ISG20, ISG20L2, ITGAL, ITGAV, ITGB2, ITK, JAG1, JAG2, JAK1, JAK2, JUN, JUND, KCNH2, KDR, KIR2DL1, KIR2DL2, KIR2DL3, KIR2DL4, KIR2DL5A, KIR2DS1, KIR2DS3, KIR2DS4, KIR2DS5, KIR3DL1, KIR3DL2, KIR3DL3, KITLG, KL, KLKB1, KLRC1, KLRC2, KLRC3, KLRC4, KLRD1, KLRK1, KNG1, KRAS, LACRT, LALBA, LANCL1, LAT, LBP, LCK, LCN1, LCN10, LCN12, LCN15, LCN2, LCN6, LCN8, LCN9, LCNL1, LCP2, LEAP2, LECT2, LEFTY1, LEFTY2, LEP, LEPR, LGMN, LGR4, LGR5, LGR6, LHB, LHCGR, LIF, LIFR, LILRB3, LIMS1, LMBR1, LMBR1L, LOC102723407, LOC102724971, LPA, LRP1, LRSAM1, LTA, LTB, LTB4R, LTB4R2, LTBP1, LTBP2, LTBP3, LTBP4, LTBR, LTF, LYN, LYZ, MALT1, MANF, MAP2K1, MAP2K2, MAP3K14, MAP3K8, MAPK1, MAPK14, MAPK3, MAPK8, MAPT, MARCO, MASP1, MASP2, MAVS, MBL2, MC1R, MC2R, MC3R, MC4R, MCHR1, MCHR2, MDK, MET, MIA, MICA, MICB, MIF, MLN, MLNR, MMP12, MMP9, MPL, MPO, MR1, MSR1, MSTN, MTNR1A, MTNR1B, MUC4, MUC5AC, MX1, MX2, MYDGF, NAMPT, NCK1, NCK2, NCOR2, NCR1, NCR2, NCR3, NDP, NDRG1, NEDD4, NENF, NEO1, NFAT5, NFATC1, NFATC2, NFATC3, NFATC4, NFKB1, NFKBIA, NFKBIB, NFKBIE, NFKBIZ, NFYA, NFYB, NFYC, NGF, NGFR, NLRX1, NMB, NMBR, NOD1, NOD2, NODAL, NOS1, NOS2, NOX1, NOX3, NOX4, NOX5, NPFF, NPPA, NPPB, NPPC, NPR1, NPR3, NPY, NR0B1, NR0B2, NR1D1, NR1D2, NR1H2, NR1H3, NR1H4, NR1I2, NR1I3, NR2C1, NR2C2, NR2E1, NR2E3, NR2F1, NR2F2, NR2F6, NR3C1, NR3C2, NR4A1, NR4A2, NR4A3, NR5A1, NR5A2, NR6A1, NRAS, NRG1, NRG2, NRG3, NRG4, NRP1, NRP2, NRTN, NTF3, NTF4, NTS, NUDT6, OAS1, OASL, OBP2A, OBP2B, OGFR, OGN, OLR1, OPRD1, OPRK1, OPRL1, OPRM1, ORM1, ORM2, OSGIN1, OSM, OSMR, OSTN, OXT, OXTR, PAEP, PAK1, PAK2, PAK3, PAK4, PAK5, PAK6, PCSK1, PCSK2, PDCD1, PDF, PDGFA, PDGFB, PDGFC, PDGFD, PDGFRA, PDGFRB, PDGFRL, PDIA2, PDIA3, PDK1, PDYN, PENK, PF4, PF4V1, PGC, PGF, PGLYRP1, PGLYRP2, PGLYRP3, PGLYRP4, PGR, PGRMC2, PI15, PI3, PIK3CA, PIK3CB, PIK3CD, PIK3CG, PIK3R1, PIK3R2, PIK3R3, PIK3R5, PLA2G2A, PLAAT4, PLAU, PLAUR, PLCG1, PLCG2, PLSCR1, PLTP, PLXNA1, PLXNA2, PLXNA3, PLXNA4, PLXNB1, PLXNB2, PLXNB3, PLXNC1, PLXND1, PMCH, PML, PMP2, PNOC, POMC, PPARA, PPARD, PPARG, PPBP, PPIA, PPP3CA, PPP3CB, PPP3CC, PPP3R1, PPP3R2, PPP4C, PPY, PRDX1, PRDX2, PRF1, PRKCA, PRKCB, PRKCG, PRKCQ, PRL, PRLH, PRLHR, PRLR, PROC, PROCR, PROK1, PROK2, PRTN3, PSMB8, PSMC1, PSMC2, PSMC3, PSMC4, PSMC5, PSMC6, PSMD1, PSMD10, PSMD11, PSMD13, PSMD14, PSMD2, PSMD3, PSMD4, PSMD5, PSMD6, PSMD7, PSMD8, PSME1, PSME2, PSME3, PSPN, PTAFR, PTGDR, PTGDR2, PTGDS, PTGER1, PTGER2, PTGER3, PTGER4, PTGFR, PTGS2, PTH, PTH1R, PTH2, PTH2R, PTHLH, PTK2, PTK2B, PTN, PTPN11, PTPN6, PTPRC, PTX3, PYY, QRFP, R3HDML, RABEP1, RABEP2, RAC1, RAC2, RAC3, RAET1E, RAET1G, RAET1L, RAF1, RARA, RARB, RARG, RASGRP1, RASGRP3, RBP1, RBP2, RBP4, RBP5, RBP7, REG1A, REG3G, RELA, RELB, RETN, RETNLB, RFX5, RFXANK, RFXAP, RHOA, RIGI, RLN1, RLN2, RLN3, RNASE2, RNASE3, RNASE7, RNASEL, ROBO1, ROBO2, ROBO3, RORA, RORB, RORC, RSAD2, RXFP1, RXFP2, RXFP3, RXRA, RXRB, RXRG, S100A1, S100A10, S100A11, S100A12, S100A13, S100A14, S100A16, S100A2, S100A3, S100A5, S100A6, S100A7, S100A7A, S100A8, S100A9, S100B, S100G, S100P, S100Z, S1PR1, S1PR2, SAA1, SAA2, SBDS, SCG2, SCGB3A1, SCT, SCTR, SDC1, SDC2, SDC3, SDC4, SECTM1, SEM1, SEMA3A, SEMA3B, SEMA3C, SEMA3D, SEMA3E, SEMA3F, SEMA3G, SEMA4A, SEMA4B, SEMA4C, SEMA4D, SEMA4F, SEMA4G, SEMA5A, SEMA5B, SEMA6A, SEMA6B, SEMA6C, SEMA6D, SEMA7A, SEMG1, SEMG2, SEPTIN7, SERPINA3, SERPIND1, SFTPA1, SFTPA2, SFTPD, SH2D1A, SH2D1B, SH3BP2, SHC1, SHC2, SHC3, SHC4, SKIC2, SLC10A2, SLC11A1, SLC22A17, SLC29A3, SLC40A1, SLIT1, SLIT2, SLPI, SLURP1, SOCS1, SOCS3, SOD1, SORT1, SOS1, SOS2, SP1, SPAG11A, SPAG11B, SPINK5, SPP1, SRC, SST, SSTR1, SSTR2, SSTR5, STAB2, STAT1, STAT3, STC1, STC2, STING1, SYK, SYTL1, TAC1, TACR1, TAFA1, TAFA2, TAFA3, TAFA4, TAFA5, TANK, TAP1, TAP2, TAPBP, TAPBPL, TBK1, TCF7L2, TCHHL1, TEC, TEK, TFR2, TFRC, TG, TGFA, TGFB1, TGFB2, TGFB3, TGFBR1, TGFBR2, TGFBR3, THBS1, THPO, THRA, THRB, TIE1, TINAGL1, TK2, TKFC, TLR1, TLR2, TLR3, TLR4, TLR7, TLR8, TMPRSS6, TMSB10, TMSB15A, TMSB15B, TMSB4X, TMSB4Y, TNC, TNF, TNFAIP3, TNFRSF10A, TNFRSF10B, TNFRSF10C, TNFRSF10D, TNFRSF11A, TNFRSF11B, TNFRSF12A, TNFRSF13B, TNFRSF13C, TNFRSF14, TNFRSF17, TNFRSF18, TNFRSF19, TNFRSF1A, TNFRSF1B, TNFRSF21, TNFRSF25, TNFRSF4, TNFRSF6B, TNFRSF8, TNFRSF9, TNFSF10, TNFSF11, TNFSF12, TNFSF13, TNFSF13B, TNFSF14, TNFSF15, TNFSF18, TNFSF4, TNFSF8, TNFSF9, TOR2A, TPM2, TPT1, TRAF3, TRH, TRHR, TRIM22, TRIM27, TRIM5, TRPC4AP, TSHB, TSHR, TSLP, TUBB3, TXK, TXLNA, TYK2, TYMP, TYROBP, UBR1, UBXN1, UCN, UCN2, UCN3, ULBP1, ULBP2, ULBP3, UMODL1, UNC93B1, UTS2, UTS2B, VAV1, VAV2, VAV3, VCAM1, VDR, VEGFA, VEGFB, VEGFC, VEGFD, VGF, VIM, VIP, VIPR1, VIPR2, VTN, WFDC2, WFIKKN1, WNT5A, XCL1, XCL2, XCR1, ZAP70, ZC3HAV1, ZC3HAV1L, ZYX

Column: 41598_2022_7334_MOESM1_ESM.xlsx-Sheet1-Immune-related_genes
Caption: Supplementary Information 1
Genes (474): A2M, ACKR1, ACKR2, ACKR3, ACO1, ACVR2A, ACVR2B, ACVRL1, ADIPOQ, ADIPOR2, ADM2, AGER, AGT, AHNAK, AKT2, AKT3, ALB, AMELX, ANGPT1, ANGPTL1, ANGPTL2, ANXA6, APLN, APLNR, APOD, AVPR1A, B2M, BID, BIRC5, BMP1, BMP4, BMPR1A, BMPR2, BRAF, BST2, BTK, C3, C3AR1, C5AR1, CALCRL, CBL, CCL13, CCL19, CCL21, CCL23, CCL24, CCL3, CCL4, CCL4L2, CCL7, CCL8, CCN1, CCN2, CCR1, CCR4, CCR5, CCRL2, CD14, CD19, CD1C, CD1D, CD209, CD22, CD247, CD28, CD3D, CD3E, CD3G, CD4, CD40, CD48, CD70, CD72, CD74, CD79A, CD79B, CD86, CD8A, CD8B, CDK4, CETP, CGA, CGB3, CGB5, CGB8, CHGA, CHGB, CIITA, CLCF1, CLEC11A, CMA1, CMKLR1, CMTM1, CMTM4, CMTM8, CNTFR, COLEC12, CR2, CRABP1, CRABP2, CREB1, CRH, CRLF1, CRLF3, CSF1, CSF1R, CSF3R, CSK, CSRP1, CST4, CTLA4, CTSB, CTSG, CTSL, CTSS, CXCL1, CXCL10, CXCL11, CXCL12, CXCL14, CXCL9, CXCR3, CXCR4, CXCR6, CYBB, DDX17, DEFB126, DEFB4A, DES, DHX58, DKK1, DLL4, EBI3, ECD, EDNRA, EDNRB, ELN, ENG, EREG, ESM1, F2R, FABP3, FABP5, FABP6, FABP7, FAM3B, FAS, FCER1G, FCGR3A, FCGRT, FGF12, FGF19, FGF2, FGF3, FGF4, FGF7, FGF8, FGFR1, FGFR2, FGFRL1, FGR, FLT1, FLT3LG, FLT4, FOS, FPR1, FYN, GAL, GDF7, GHRH, GMFB, GMFG, GNLY, GNRH1, GREM1, GRP, GZMB, HCK, HCST, HFE, HGF, HLA-A, HLA-B, HLA-C, HLA-DMA, HLA-DMB, HLA-DOA, HLA-DOB, HLA-DPA1, HLA-DPB1, HLA-DQA1, HLA-DQB1, HLA-DRA, HLA-DRB1, HLA-DRB5, HLA-E, HLA-F, HSPA2, HTR3A, ICOS, IDO1, IFI30, IFIH1, IFITM1, IFNAR2, IFNE, IFNG, IFNK, IGF2, IGF2R, IL10RA, IL12RB1, IL13RA2, IL15, IL15RA, IL16, IL17D, IL17RA, IL17RD, IL21R, IL23A, IL2RA, IL2RB, IL2RG, IL32, IL33R, IL36G, IL36RN, IL37, IL3RA, IL6ST, IL7R, IL9R, ILK, INHA, INSR, IREB2, IRF1, IRF9, ISG20, ITGAL, ITGB2, JAK2, KCNH2, KDR, LBP, LCK, LCP2, LEAP2, LIFR, LILRB3, LMBR1, LMBR1L, LOC102724971, LRP1, LTB, LTBP2, LTBP4, LTF, LYZ, MAP2K2, MAPK14, MAPK8, MARCO, MAVS, MC1R, MET, MICA, MIF, MMP9, MSR1, NAMPT, NCK1, NCOR2, NEDD4, NENF, NFAT5, NFATC1, NFATC2, NFYA, NFYC, NOD1, NOX4, NPR1, NR1H4, NR2C1, NR2C2, NR2F1, NR2F6, NR3C1, NR4A1, NR4A3, NR6A1, NRAS, NRG1, NRG4, NRP1, NRP2, NTF4, OGN, ORM1, ORM2, OSGIN1, OSM, OSMR, PAEP, PDCD1, PDGFA, PDGFC, PDGFD, PDGFRA, PDGFRB, PDGFRL, PDIA2, PDK1, PGF, PI15, PIK3CA, PIK3CD, PIK3R5, PLAAT4, PLAU, PLAUR, PLCG2, PLSCR1, PLXNB1, PLXNB3, PLXNC1, PLXND1, PML, PPARA, PPARG, PPIA, PPP4C, PRDX1, PRF1, PRKCB, PRKCQ, PROC, PSMB8, PSMC4, PSMD2, PSMD3, PSMD4, PSME1, PSME2, PTAFR, PTGDR2, PTGDS, PTGER2, PTGER3, PTGFR, PTGS2, PTH1R, PTHLH, PTK2, PTK2B, PTPN6, PTPRC, PTX3, RABEP2, RAC2, RAET1L, RARA, RARB, RASGRP1, RASGRP3, RBP1, RBP4, RBP5, RBP7, RFX5, RFXANK, RIGI, RLN2, RNASE2, ROBO1, RORA, S100A1, S100A3, S100A6, S100A7, S100P, S1PR1, S1PR2, SAA2, SCT, SDC4, SEM1, SEMA3A, SEMA3F, SEMA3G, SEMA4B, SEMA5A, SEMA6A, SEMA6B, SEMA6C, SEMG1, SERPIND1, SH2D1A, SHC3, SLC11A1, SLC40A1, SLIT2, SLURP1, SOS1, SOS2, SP1, SPINK5, SPP1, SRC, STAT1, STING1, SYTL1, TAC1, TAFA5, TAP1, TAP2, TAPBP, TAPBPL, TEC, TEK, TGFB1, TGFB2, TGFB3, TGFBR2, THBS1, THRB, TIE1, TINAGL1, TLR1, TLR2, TLR4, TLR8, TMSB10, TMSB15A, TNFRSF10A, TNFRSF10B, TNFRSF12A, TNFRSF13C, TNFRSF14, TNFRSF17, TNFRSF1B, TNFRSF25, TNFRSF4, TNFSF12, TNFSF13B, TNFSF4, TPM2, TRAF3, TRH, TRIM22, TXK, TYK2, TYMP, TYROBP, UBR1, UBXN1, UTS2, VAV1, VCAM1, VEGFA, VEGFC, VEGFD, VGF, VIM, VIP, VTN, WNT5A, XCL2, ZAP70, ZC3HAV1, ZC3HAV1L, ZYX
